Paper: PMC13596881
Gene lists read by software from the paper's tables and supplementary files (Rummagene). Names were converted to human gene symbols, whatever the organism studied; row order is not kept.

Column: v1.xml-Table_1-Gene
Genes (5): LAMP1 MAP1LC3B TFEB LAMP2 GAPDH
